Paper: PMC8256817
Source: Rummagene, which extracts columns of genes from supplementary tables. Genes are given as human symbols even where the study used another organism, and not in the table's order.

Column: pr0c00941_si_008.xlsx-BUB1-Unnamed_2
Caption: pr0c00941_si_008.xlsx
Genes (354): AAAS, ABCF1, ACACA, ACACB, ACIN1, ACOT9, ACSL3, ADAMTS1, AHNAK2, AKAP17A, AKAP9, ALDH18A1, ANKRD11, AP2A1, AP2M1, AP2S1, AP3D1, ARL6IP4, ARL8B, ASPH, ASPM, ATAD5, ATP1A1, ATP2A2, ATP5F1A, ATP5F1C, ATRX, BAZ1A, BAZ1B, BAZ2A, BAZ2B, BBX, BMS1, BOP1, BPTF, BRD9, BRPF1, BTG4, BUB1, BUB1B, BUB3, C1orf35, C8orf33, CAAP1, CABIN1, CALCB, CANX, CAVIN1, CCDC137, CCDC149, CCDC47, CCDC59, CCN1, CCNDBP1, CDCA2, CDR2, CEBPZ, CHD3, CHD7, CHERP, CLK1, CLPTM1L, CLPX, CNP, COIL, COXFA4, CPS1, CPSF4, CREB3L2, CSNK2A2, CWC25, DBT, DCD, DDX28, DDX39B, DDX3X, DDX46, DDX47, DDX52, DDX56, DDX60, DHX15, DHX37, DHX8, DNAJC21, DNAJC9, DNTTIP2, DOP1B, DPP6, DSN1, DSP, DYNLL1, EBNA1BP2, ECHS1, EIF2S2, EIF2S3, EIF4A1, EIF5B, EMD, EPPK1, ERAL1, ERGIC1, ESYT2, FAM133B, FARP1, FBXW10, FGFR4, FGFRL1, FXR1, GANAB, GAPDH, GLUD1, GNAS, GNL2, GNL3, GPX1, GRK6, GRWD1, GTPBP4, H3C14, HACL2, HASPIN, HDAC1, HIRA, HMGXB4, HNRNPF, HNRNPK, HP1BP3, HSPA1A, HSPA5, HSPB1, IARS2, INA, ING5, INO80, IQCH, KAT7, KDM5A, KMT2A, KNL1, KRAS, KRT2, LARP4, LLPH, LMNA, LPL, LSG1, LTV1, LUC7L3, MAGT1, MAIP1, MAP4K4, MAP7, MCCC1, MCCC2, MCTP2, MED19, METTL8, MIDEAS, MLLT10, MRPL14, MRPL16, MRPL34, MRPS5, MT-ATP6, MT-CO2, MTDH, MTHFD1L, MTHFD2, MYO5C, NACA, NAT10, NCBP3, NDUFA10, NF2, NFRKB, NFXL1, NGDN, NIFK, NKAPD1, NKTR, NOL10, NOL6, NOL9, NOP16, NOP53, NOTCH2, NRAS, NSA2, NSD2, OSBPL3, OSBPL6, OTOF, PAK1IP1, PBRM1, PC, PCCA, PGAM5, PGRMC1, PHF2, PHF6, PIP4K2B, PIP4K2C, PIP5K1A, PKD1L2, PLCB4, PLK1, PMF1, POLR1G, POLRMT, PON2, PPIB, PPP1CA, PPP1CC, PPP2R1A, PPP2R2A, PRDX2, PRDX3, PRP4K, PRPF40A, PRPS2, PRR11, PRSS3, PTBP1, PTRH1, PTRH2, RAB10, RAB11FIP1, RAB11FIP2, RAB11FIP5, RAB13, RAB14, RAB18, RAB1A, RAB1B, RAB21, RAB2A, RAB32, RAB5B, RAB7A, RAB8A, RAB9A, RABL6, RAC1, RBBP4, RBM14, RBM25, RBPJ, RCC2, RHOA, RHOT1, RIOK1, RP9, RPL10, RPL12, RPL17-C18orf32, RPL19, RPL22, RPL23, RPL23A, RPL27, RPL27A, RPL28, RPL35, RPL36, RPL38, RPL4, RPL7, RPL7A, RPS12, RPS19BP1, RPS2, RPS24, RPS25, RPS27, RPS29, RPS3A, RPS8, RPS9, RRP12, RRP1B, RRS1, RSL1D1, RSRC1, SDHA, SEC63, SERPINH1, SGO1, SGO2, SLC16A1, SLC16A3, SLC25A13, SLC25A6, SLC2A1, SLC3A2, SLC7A7, SMARCA4, SMARCA5, SNRNP200, SNRNP70, SREK1, SREK1IP1, SRP14, SRP72, SRPRA, SRSF4, SSR4, STT3A, STT3B, SUCLA2, SUCLG1, TAF1, TAF3, TBL2, TCF25, TECR, TFB1M, TFPI2, TIMM50, TJP1, TMA16, TMCO1, TPM1, TRIOBP, TRMT10C, TSR1, TUBA1B, TUBA1C, TUBB2B, TUBB4A, TUBB4B, TUFT1, TUSC3, U2AF2, UACA, UBN1, UBN2, UQCRC2, UQCRFS1, USP42, UTP14A, UTP20, VANGL1, VAPA, VAPB, WDR6, WDR76, XPC, ZCCHC17, ZEB2, ZFC3H1, ZNF106, ZNF512B, ZNFX1

Column: pr0c00941_si_008.xlsx-BUB1B-Unnamed_2
Caption: pr0c00941_si_008.xlsx
Genes (189): AAAS, ACACB, ACOT9, ADAMTS1, ADNP, AGAP1, AKAP17A, ANKRD11, ANKRD17, ARG1, ARL6IP4, ARL8A, ASPH, ASPM, ATAD5, ATP1A1, ATP2A2, AUP1, AURKA, BDKRB2, BPTF, BRD9, BUB1B, BUB3, C1orf35, CABIN1, CANX, CBX5, CCDC47, CCDC59, CCDC88C, CDC20, CDCA2, CEBPZ, CHD4, CHERP, CNP, COIL, CREB3L2, CWC25, DCD, DDX46, DDX50, DDX56, DDX60, DNAJC9, DNTTIP1, DNTTIP2, DSC1, DSG1, DVL2, DYNC2I1, DYNLL1, ECE1, EEF2, EIF4A1, EIF5B, ELOVL5, EMD, ENO1, ESYT2, FAM133B, FARP1, FGF2, GADL1, GALR3, GANAB, GAPDH, GNAL, GNAS, GPX1, GSS, GTPBP4, GVQW3, H1-2, H3C14, HACL2, HDAC1, HIRA, HMGXB4, HNRNPH1, HNRNPK, HSP90AA1, HSPA2, HSPB1, IARS2, ING5, INO80D, JUND, JUP, KDM5A, KIFC1, KMT5B, KNL1, KPRP, KRT2, KRT6B, LMNA, LPL, LTV1, MAIP1, MCTP2, MED19, MIDEAS, MLLT10, MLLT6, MPG, MPRIP, MRPL34, MTHFD1L, NAGPA, NDUFA10, NFRKB, NFXL1, NIFK, NKTR, NOP16, NSD1, NSD3, NUMA1, OSBPL3, OSBPL6, OTOF, PDIA6, PGRMC1, PHF6, PHRF1, PIP, PLK1, POLR1G, PPP1CC, PPP2R2A, PRDX3, PRKDC, PRPF38B, PRPS2, PRR11, PRSS3, PTRH1, PTRH2, RAB11FIP5, RAB1A, RAB21, RAB9A, RBM25, RBPJ, RCC2, RHOA, RHOT1, RIOK1, RPL21, RPL23, RPL35, RPL36, RPL36A, RPS12, RPS2, RPS27L, RPS9, RRP12, S100A8, SEC63, SLC16A1, SLC16A3, SLC25A13, SORL1, SREK1IP1, SSR4, SUCLA2, SUCLG1, SYN1, TIMM44, TIMM50, TMA16, TMCO1, TPM1, TRIM25, TRIOBP, TUBA1B, TUBB4B, UACA, UBN1, UQCRC1, VANGL1, VAPB, VPS13C, YY1, ZNF106, ZNF512B

Column: pr0c00941_si_008.xlsx-BUB3-Unnamed_2
Caption: pr0c00941_si_008.xlsx
Genes (113): ABLIM1, ACACB, ACTR8, ADAMTS1, AKAP9, ARHGAP27, ASPM, BAG2, BAZ2B, BPTF, BUB1, BUB1B, BUB3, C1orf35, C8A, CANX, CAPN3, CCDC47, CCT8, CDC20, CDK12, CDR2, CENPF, CGN, CHERP, CNGB1, CNTLN, COPA, CSNK1G1, CSRP2, CTCF, CWC25, DDHD1, DDX60, DVL1, DVL3, DYNLL1, EEF1A2, EIF4A1, EMD, FARP1, FGFRL1, GALR3, GNAS, GPX1, GPX4, HNRNPK, HSP90B1, HSPB1, IGF2BP2, INA, ING5, INO80D, JUP, KAT7, KIFC1, KNL1, KPNA1, KRTAP11-1, LBR, LMNA, LPL, LSG1, MAP4K4, MATR3, MCM7, MIDEAS, MLLT10, MLLT6, NFXL1, NKTR, NSA2, NSD1, OSBPL6, PGAM5, PGRMC1, PMF1, PRKDC, PRSS3, RAB11FIP2, RAB1B, RAB21, RAD51AP2, RAD52, RBBP7, RBM27, RIOK1, RP9, RPRD2, RPS27L, RSBN1, SCARA5, SETD1A, SF3A1, SFSWAP, SLC25A6, SLC2A1, SLC39A7, SLC7A7, SSR4, STT3A, TBC1D4, TECR, TIGD4, TMA16, TPM1, TUBA1B, TUBA1C, TUBB4B, UBN1, ZFC3H1, ZNF106, ZNF232

Column: pr0c00941_si_008.xlsx-MAD1L1-Unnamed_2
Caption: pr0c00941_si_008.xlsx
Genes (204): ABHD2, ACACB, ACSL3, ACTBL2, ADAMTS1, ADAR, AHCTF1, AKAP17A, AMOTL2, ARL6IP4, ATP1A1, ATP2A2, BBX, BRD9, BTF3, BUB3, C12orf43, C1orf35, CABIN1, CAVIN1, CCDC47, CCNDBP1, CCT7, CDC20, CDC42, CDCA2, CDK16, CHD4, COIL, COPA, COXFA4, CPAP, CPSF4, CREB3L2, DBT, DDHD1, DDX39A, DLGAP4, DSN1, DVL1, DXO, DYNLL1, EFHC1, EIF4A1, EIF5B, ELOVL5, EMSY, ENO1, EPB41L5, ERGIC1, GAPDH, GNAS, GPX1, GPX4, GTPBP4, H1-2, HACL2, HBE1, HDAC1, HMGXB4, HNRNPK, HNRNPM, HOOK2, HS6ST3, HSPA1L, HSPB1, IARS2, ICE1, JUP, KCNJ14, KDM5B, KIF23, KIFC1, KMT2A, KNL1, KNOP1, KPNA1, KPNA5, KPNB1, KRT2, KRT6B, LHCGR, LPL, LTV1, MAD1L1, MAIP1, MATR3, MCM6, MCM7, MED19, MLLT10, MRPL34, MRPS5, MTHFD1L, NAA40, NACA2, NCOR1, NDUFA10, NEFL, NFRKB, NFXL1, NHP2, NIFK, NKAPD1, NUMA1, NUP107, NUP153, NUP50, NUSAP1, OARD1, OBI1, OSBPL3, OSBPL6, OTOF, PDIA6, PDLIM7, PIP4K2C, PLCB4, PLCD3, PLOD1, PMF1, PPP2R2A, PRDX1, PRDX3, PRDX4, PRKDC, PRR11, PRRC2B, PRSS3, PTRH2, RAB11FIP5, RAB13, RAB1A, RAB1B, RAB21, RAB7A, RAB9A, RAB9B, RABL6, RBM27, RCC2, RIF1, RIOK1, RP9, RPL17-C18orf32, RPL23, RPL28, RPL36, RPL38, RPL9, RPS12, RPS2, RPS27, RSBN1, RSBN1L, RSRC1, RTL1, SCN10A, SENP1, SLC16A3, SLC25A13, SLC25A6, SLC2A1, SLC3A2, SMARCC1, SORL1, SPDL1, SPTLC1, SREK1IP1, SRP72, SRPRA, SRRM1, SSR4, STT3A, SURF6, TAF1, TECR, TGM6, TIMM50, TJP1, TMA16, TNFRSF1B, TNN, TOP2B, TPR, TRAP1, TRPM1, TRPS1, TUBA1B, TUBA1C, TUBB4B, TUFM, TXN, TXNIP, UACA, UBN1, UBN2, UGP2, UQCRFS1, VAPA, ZCCHC17, ZEB2, ZNF106, ZNF318

Column: pr0c00941_si_008.xlsx-MAD2L1-Unnamed_2
Caption: pr0c00941_si_008.xlsx
Genes (549): AAAS, ABCC4, ABCF1, ABCF2, ACACA, ACACB, ACAP2, ACIN1, ACOT9, ACSL3, ACTB, ACTR8, ADAMTS15, ADNP, AGPAT1, AGPS, AHCTF1, AHNAK, AKAP1, AKAP17A, ANKRD11, ANXA2, AP2A1, AP2B1, AP2M1, AP2S1, AP3D1, ARF4, ARGLU1, ARID2, ARL6IP4, ARL8A, ASH2L, ASPH, ATAD5, ATP1A1, ATP1A2, ATP2A2, ATP5F1A, ATP5F1C, AURKAIP1, BAG2, BAZ1A, BAZ1B, BAZ2A, BAZ2B, BBX, BCORL1, BLM, BMP2K, BMS1, BPTF, BRD9, BUB3, BZW1, C1orf35, C6orf118, CAAP1, CABIN1, CANX, CARMIL2, CAVIN1, CCDC137, CCDC47, CCDC59, CCDC86, CCN1, CCNL1, CCT3, CDC20, CDC42, CDCA2, CDK11B, CDK12, CDR2, CEBPB, CEBPZ, CENPC, CENPF, CENPV, CFL1, CHD2, CHD5, CHD7, CHERP, CKAP4, CNP, CNTLN, COIL, COXFA4, CPS1, CREB3L2, CSNK1A1, CSNK2A2, CSNK2A3, CTCF, CTTN, CWC25, DBT, DCD, DDOST, DDX18, DDX23, DDX24, DDX39A, DDX3X, DDX46, DDX47, DDX5, DDX50, DDX54, DDX56, DDX60, DEK, DHX15, DHX37, DHX8, DNAJA1, DNAJA3, DNAJC11, DNAJC21, DNAJC9, DNHD1, DNTTIP1, DNTTIP2, DOCK10, DOCK2, DVL1, DVL2, DVL3, DXO, DYNLL1, EBNA1BP2, ECHS1, EEF2, EEFSEC, EHMT1, EIF2B5, EIF2S2, EIF2S3, EIF4A1, EIF4A2, EIF5B, ELOVL1, EMD, ENO1, EPB41L2, EPPK1, ERAL1, ERGIC1, ESYT1, ESYT2, FAM133B, FARP1, FBL, FGF2, FLNA, FLNB, FTSJ3, FXR1, GANAB, GAPDH, GATAD2A, GKAP1, GLUD1, GNA15, GNAI3, GNAS, GNL2, GNL3, GOLGB1, GPX1, GRWD1, GTPBP4, H1-10, H1-2, H1-4, H1-5, H2AC8, HACL2, HASPIN, HDAC1, HDAC2, HIRA, HMGA1, HMGXB4, HNRNPF, HNRNPH1, HNRNPK, HNRNPM, HP1BP3, HSPA1A, HSPA5, HSPA8, HSPA9, HSPD1, IARS2, IGF2BP2, IMMT, INA, INCENP, ING5, INO80, INO80D, JPH1, JUP, KAT7, KDM1B, KDM5A, KIF20A, KIFC1, KMT2A, KMT5B, KNOP1, KPNA2, KRT1, KRT2, KTN1, LAMC3, LANCL2, LARP4, LARP7, LBR, LGALS1, LLPH, LMNA, LMNB1, LPL, LRRC47, LRRC59, LSG1, LTV1, LUC7L2, LUC7L3, LUZP1, LYAR, MAD2L1, MAGT1, MAIP1, MAP7, MATR3, MCCC1, MCCC2, MCTP2, MED19, METTL3, METTL8, MIDEAS, MLLT10, MLLT6, MRPL14, MRPL16, MRPL34, MRPL48, MRPS5, MT-ATP6, MT-CO2, MTA1, MTCH2, MTDH, MTHFD1L, MTHFD2, MTMR14, MYBBP1A, MYH11, NACA, NAGPA, NAT10, NDUFA10, NFRKB, NFXL1, NGDN, NHP2, NIFK, NKTR, NOC3L, NOL10, NOL6, NONO, NOP16, NOP53, NOP56, NOP58, NOTCH2, NPM1, NRAS, NSA2, NSD1, NSD2, NSD3, NUMA1, NUP153, NUP210, NUP50, NUSAP1, OBI1, OSBPL3, OSBPL6, OSTC, OTOF, PAK1IP1, PALLD, PC, PCBP1, PCBP2, PCCA, PCNP, PES1, PGAM5, PHB1, PHF2, PHF6, PHRF1, PIP4K2A, PIP4K2C, PLEC, PLK1, PNISR, POLR1G, POLRMT, PON2, POP1, PPAN, PPIB, PPIG, PPP1CA, PPP1CC, PPP2R2A, PRDM10, PRDX1, PRDX3, PRKAR2A, PRKDC, PRP4K, PRPF3, PRPF38B, PRPF4, PRPF40A, PRPF6, PRPF8, PRPS2, PRR11, PRSS3, PTBP1, PTRH1, PTRH2, PUF60, RAB11FIP1, RAB11FIP5, RAB14, RAB18, RAB1B, RAB21, RAB32, RAB7A, RAB8A, RAB9A, RABL6, RAC1, RAD51AP2, RAD54B, RAN, RBBP4, RBM14, RBM25, RBM27, RBM39, RC3H1, RCC1, RCC2, RFC1, RFC4, RHOA, RHOT2, RIF1, RIOK1, RPL10, RPL12, RPL13, RPL14, RPL17-C18orf32, RPL18, RPL18A, RPL19, RPL21, RPL22, RPL23, RPL23A, RPL24, RPL26, RPL26L1, RPL27, RPL27A, RPL28, RPL29, RPL3, RPL31, RPL32, RPL35, RPL35A, RPL36, RPL37A, RPL4, RPL5, RPL6, RPL7, RPL7A, RPL8, RPS11, RPS12, RPS14, RPS19BP1, RPS2, RPS20, RPS23, RPS24, RPS26, RPS28, RPS29, RPS3, RPS3A, RPS4X, RPS5, RPS6, RPS7, RPS8, RPS9, RRBP1, RRP12, RRP15, RRP1B, RSBN1, RSBN1L, RSL1D1, RSRC1, RSRC2, RWDD2A, SART1, SCAF1, SDHA, SEC63, SERPINH1, SF3B2, SGO1, SGO2, SHROOM3, SLC16A1, SLC16A3, SLC1A5, SLC25A5, SLC25A6, SLC2A1, SLC3A2, SLC7A5, SMARCA4, SMARCA5, SMARCC2, SND1, SNRNP200, SNRNP70, SNU13, SON, SPOUT1, SPTAN1, SPTLC1, SREK1, SREK1IP1, SRP14, SRP68, SRP72, SRP9, SRPK1, SRPK2, SRPRA, SRRM1, SRRM2, SRSF11, SRSF3, SRSF4, SRSF6, SSR4, STEEP1, STT3A, STT3B, SURF6, SYCP1, TAF4, TAOK1, TBC1D4, TBL2, TCOF1, TECR, TIMM29, TIMM50, TJP1, TMA16, TMCO1, TMPO, TOP2A, TOP2B, TPM1, TPM3, TPR, TPX2, TRAP1, TRIOBP, TRIP12, TRMT10C, TRMT11, TRMT112, TRPS1, TSR1, TTF1, TUBA1B, TUBB, TUBB4A, TUBB4B, TUFM, TUSC3, U2AF1, U2AF2, U2SURP, UACA, UBA2, UBAC2, UBN1, UBN2, UBTF, UQCRC1, UQCRC2, UQCRFS1, USP36, USP42, USP7, UTP14A, UTP18, VANGL1, VAPA, VAPB, WDR76, WNK3, XPC, XRCC5, XRCC6, ZBTB7A, ZNF106, ZNF384, ZNF512, ZNF512B

Column: pr0c00941_si_003.xlsx-Table_S2-Table_S2_List_of_primers_used
Caption: pr0c00941_si_003.xlsx
Genes (6): AHCTF1, BUB1, BUB1B, BUB3, MAD1L1, MAD2L1

Column: pr0c00941_si_006.xlsx-Table_S5-Unnamed_13
Caption: pr0c00941_si_006.xlsx
Genes (5): BUB1, BUB1B, BUB3, MAD1L1, MAD2L1

Column: pr0c00941_si_006.xlsx-Table_S5-Unnamed_17
Caption: pr0c00941_si_006.xlsx
Genes (873): AAAS, ABCC4, ABCF1, ABCF2, ABHD2, ABLIM1, ACACA, ACACB, ACAP2, ACIN1, ACOT9, ACSL3, ACTA2, ACTB, ACTBL2, ACTR8, ADAMTS1, ADAMTS15, ADAMTSL3, ADAR, ADNP, AGAP1, AGPAT1, AGPS, AHCTF1, AHNAK, AHNAK2, AHSA1, AK9, AKAP1, AKAP12, AKAP17A, AKAP9, ALDH18A1, AMOTL1, AMOTL2, ANKRD11, ANKRD17, ANKRD28, ANXA2, AP2A1, AP2B1, AP2M1, AP2S1, AP3D1, ARF4, ARG1, ARGLU1, ARHGAP27, ARID2, ARL6IP4, ARL8A, ARL8B, ASH2L, ASPH, ASPM, ASS1, ATAD5, ATP1A1, ATP1A2, ATP2A2, ATP5F1A, ATP5F1C, ATP5PD, ATRX, AUP1, AURKA, AURKAIP1, AURKB, BAG2, BAZ1A, BAZ1B, BAZ2A, BAZ2B, BBX, BCORL1, BDKRB2, BICD2, BLM, BMP2K, BMS1, BOP1, BPTF, BRD1, BRD7, BRD9, BRIX1, BRPF1, BTF3, BTG4, BUB1, BUB1B, BUB3, BZW1, C12orf43, C1orf226, C1orf35, C6orf118, C8A, C8orf33, CAAP1, CABIN1, CACTIN, CALCB, CANX, CAPN3, CARMIL2, CAVIN1, CBX3, CBX5, CCDC137, CCDC149, CCDC47, CCDC59, CCDC86, CCDC88C, CCN1, CCNDBP1, CCNL1, CCT3, CCT7, CCT8, CDC20, CDC40, CDC42, CDC5L, CDCA2, CDCA8, CDIPT, CDK11B, CDK12, CDK16, CDR2, CEBPB, CEBPZ, CENPC, CENPF, CENPV, CEPT1, CFL1, CGN, CHD2, CHD3, CHD4, CHD5, CHD7, CHERP, CHST11, CKAP4, CLK1, CLPTM1L, CLPX, CNGB1, CNP, CNTLN, COIL, COL25A1, COPA, COXFA4, CPAP, CPS1, CPSF4, CREB3L2, CSNK1A1, CSNK1G1, CSNK2A2, CSNK2A3, CSRP2, CTCF, CTTN, CWC25, DAXX, DBT, DCD, DDHD1, DDOST, DDX10, DDX18, DDX21, DDX23, DDX24, DDX27, DDX28, DDX39A, DDX39B, DDX3X, DDX41, DDX46, DDX47, DDX5, DDX50, DDX52, DDX54, DDX55, DDX56, DDX60, DEK, DHX15, DHX29, DHX37, DHX8, DKC1, DLGAP4, DNAJA1, DNAJA3, DNAJB1, DNAJC11, DNAJC21, DNAJC9, DNHD1, DNTTIP1, DNTTIP2, DOCK10, DOCK2, DOP1B, DPP6, DSC1, DSG1, DSG2, DSN1, DSP, DVL1, DVL2, DVL3, DXO, DYNC2I1, DYNLL1, DYNLL2, EBNA1BP2, ECE1, ECHS1, EDC4, EEF1A2, EEF2, EEFSEC, EFHC1, EHMT1, EIF2B5, EIF2S2, EIF2S3, EIF4A1, EIF4A2, EIF5B, ELOVL1, ELOVL5, EMD, EMSY, ENO1, EPB41L2, EPB41L5, EPPK1, ERAL1, ERBIN, ERGIC1, ESYT1, ESYT2, FAF2, FAM133A, FAM133B, FARP1, FBL, FBXW10, FGF2, FGFR4, FGFRL1, FLNA, FLNB, FRG1, FTSJ3, FXR1, G3BP1, GADL1, GALR3, GANAB, GAPDH, GATAD2A, GATAD2B, GKAP1, GLUD1, GNA15, GNAI2, GNAI3, GNAL, GNAS, GNL2, GNL3, GOLGB1, GPX1, GPX4, GRK6, GRWD1, GSS, GTPBP4, GVQW3, H1-10, H1-2, H1-4, H1-5, H2AC25, H2AC8, H2AX, H2BC18, H3-5, H3C14, H4C9, HACL2, HADHA, HAL, HASPIN, HBE1, HDAC1, HDAC2, HIRA, HLTF, HMGA1, HMGXB4, HNRNPF, HNRNPH1, HNRNPK, HNRNPM, HNRNPU, HOOK2, HP1BP3, HS6ST3, HSP90AA1, HSP90AB1, HSP90B1, HSPA1A, HSPA1L, HSPA2, HSPA5, HSPA8, HSPA9, HSPB1, HSPD1, IARS2, ICE1, IGF2BP2, IMMT, IMPDH2, INA, INCENP, ING5, INO80, INO80D, IQCH, JPH1, JUNB, JUND, JUP, KAT2B, KAT7, KCNJ14, KDM1B, KDM5A, KDM5B, KIF18A, KIF20A, KIF22, KIF23, KIFC1, KMT2A, KMT5B, KNL1, KNOP1, KPLCE, KPNA1, KPNA2, KPNA5, KPNB1, KPRP, KRAS, KRI1, KRT1, KRT2, KRT6B, KRTAP11-1, KTN1, LAMC3, LANCL2, LARP4, LARP7, LBR, LGALS1, LHCGR, LIMA1, LLPH, LMNA, LMNB1, LPL, LRPPRC, LRRC47, LRRC59, LSG1, LTV1, LUC7L2, LUC7L3, LUZP1, LYAR, MACROH2A1, MAD1L1, MAD2L1, MAGT1, MAIP1, MAP4, MAP4K4, MAP7, MATR3, MCCC1, MCCC2, MCM6, MCM7, MCTP2, MECP2, MED19, METTL3, METTL8, MIDEAS, MKI67, MLLT10, MLLT6, MPG, MPRIP, MRPL14, MRPL16, MRPL34, MRPL48, MRPS5, MT-ATP6, MT-CO2, MTA1, MTCH2, MTDH, MTHFD1L, MTHFD2, MTMR14, MYBBP1A, MYH11, MYO5C, NAA40, NACA2, NAGPA, NAT10, NCBP3, NCOR1, NDUFA10, NEFL, NF2, NFRKB, NFXL1, NGDN, NHP2, NIFK, NKAP, NKAPD1, NKTR, NOC3L, NOL10, NOL6, NOL9, NONO, NOP16, NOP53, NOP56, NOP58, NOS1AP, NOTCH2, NPM1, NRAS, NSA2, NSD1, NSD2, NSD3, NUMA1, NUP107, NUP153, NUP210, NUP50, NUSAP1, OARD1, OBI1, OSBPL3, OSBPL6, OSTC, OTOF, PAK1IP1, PALLD, PARP1, PARP2, PBRM1, PC, PCBP1, PCBP2, PCCA, PCCB, PCMT1, PCNP, PDIA6, PDLIM7, PES1, PGAM5, PGRMC1, PHB1, PHF2, PHF6, PHRF1, PIP, PIP4K2A, PIP4K2B, PIP4K2C, PIP5K1A, PKD1L2, PKM, PLCB4, PLCD3, PLEC, PLK1, PLOD1, PMF1, PNISR, POLR1G, POLRMT, PON2, POP1, PPAN, PPIB, PPIG, PPP1CA, PPP1CB, PPP1CC, PPP2R1A, PPP2R2A, PRAF2, PRDM10, PRDM6, PRDX1, PRDX2, PRDX3, PRDX4, PRKAR2A, PRKDC, PRP4K, PRPF19, PRPF3, PRPF38B, PRPF4, PRPF40A, PRPF6, PRPF8, PRPS2, PRR11, PRRC2B, PRSS3, PSIP1, PSMD3, PTBP1, PTRH1, PTRH2, PUF60, PUM3, RAB10, RAB11FIP1, RAB11FIP2, RAB11FIP5, RAB13, RAB14, RAB18, RAB1A, RAB1B, RAB21, RAB2A, RAB32, RAB5B, RAB7A, RAB8A, RAB9A, RAB9B, RABL6, RAC1, RACK1, RAD51AP2, RAD52, RAD54B, RAN, RAP1B, RBBP4, RBBP6, RBBP7, RBM14, RBM25, RBM27, RBM39, RBMX2, RBPJ, RC3H1, RCC1, RCC2, REXO4, RFC1, RFC4, RFX5, RHOA, RHOT1, RHOT2, RIF1, RIMS4, RIOK1, RP9, RPL10, RPL11, RPL12, RPL13, RPL14, RPL17-C18orf32, RPL18, RPL18A, RPL19, RPL21, RPL22, RPL23, RPL23A, RPL24, RPL26, RPL26L1, RPL27, RPL27A, RPL28, RPL29, RPL3, RPL31, RPL32, RPL34, RPL35, RPL35A, RPL36, RPL36A, RPL36AL, RPL37A, RPL38, RPL4, RPL5, RPL6, RPL7, RPL7A, RPL8, RPL9, RPN1, RPRD2, RPS11, RPS12, RPS14, RPS15A, RPS16, RPS19BP1, RPS2, RPS20, RPS23, RPS24, RPS25, RPS26, RPS27, RPS27A, RPS27L, RPS28, RPS29, RPS3, RPS3A, RPS4X, RPS5, RPS6, RPS7, RPS8, RPS9, RRBP1, RRP1, RRP12, RRP15, RRP1B, RRS1, RSBN1, RSBN1L, RSL1D1, RSRC1, RSRC2, RTL1, RUVBL2, RWDD2A, S100A10, S100A8, SART1, SCAF1, SCAMP3, SCARA5, SCN10A, SDHA, SEC63, SENP1, SERPINH1, SETD1A, SF3A1, SF3B2, SFPQ, SFSWAP, SGO1, SGO2, SHROOM3, SLC16A1, SLC16A3, SLC1A5, SLC25A13, SLC25A3, SLC25A5, SLC25A6, SLC2A1, SLC39A7, SLC3A2, SLC7A5, SLC7A7, SMARCA1, SMARCA4, SMARCA5, SMARCC1, SMARCC2, SND1, SNRNP200, SNRNP27, SNRNP70, SNU13, SON, SORL1, SPDL1, SPOUT1, SPTAN1, SPTLC1, SQSTM1, SREK1, SREK1IP1, SRP14, SRP68, SRP72, SRP9, SRPK1, SRPK2, SRPRA, SRRM1, SRRM2, SRSF11, SRSF3, SRSF4, SRSF6, SRSF7, SSR4, ST6GALNAC1, STEEP1, STT3A, STT3B, SUCLA2, SUCLG1, SUN1, SURF4, SURF6, SYCP1, SYN1, TAF1, TAF2, TAF3, TAF4, TAOK1, TBC1D4, TBL2, TCF25, TCHP, TCOF1, TECR, TFB1M, TFPI2, TGM6, THBS1, TIGD4, TIMM29, TIMM44, TIMM50, TJP1, TMA16, TMCO1, TMEM33, TMPO, TNFRSF1B, TNN, TOP1, TOP2A, TOP2B, TPM1, TPM3, TPR, TPX2, TRAF3IP3, TRAP1, TREX1, TRIM25, TRIOBP, TRIP12, TRMT10C, TRMT11, TRMT112, TRPM1, TRPS1, TSR1, TTF1, TUBA1A, TUBA1B, TUBA1C, TUBA4A, TUBB, TUBB2B, TUBB4A, TUBB4B, TUFM, TUFT1, TUSC3, TXN, TXNIP, U2AF1, U2AF2, U2SURP, UACA, UBA2, UBAC2, UBN1, UBN2, UBTF, UGP2, UPF3B, UQCRC1, UQCRC2, UQCRFS1, USP36, USP42, USP7, UTP14A, UTP18, UTP20, UTP23, VANGL1, VAPA, VAPB, VDAC1, VDAC2, VDAC3, VIM, VPS13C, WASHC5, WDR6, WDR76, WNK3, XPC, XRCC5, XRCC6, YY1, ZBTB7A, ZCCHC17, ZEB2, ZFC3H1, ZFP64, ZNF106, ZNF207, ZNF232, ZNF318, ZNF384, ZNF512, ZNF512B, ZNF92, ZNFX1
